Paper: PMC4019981
Gene lists read by software from the paper's tables and supplementary files (Rummagene). Names were converted to human gene symbols, whatever the organism studied; row order is not kept.

Column: MSB-9-1-713.pdf-7-LIN7A
Genes (5): WWC1, SLMAP, FRMD5, TP53BP2, MST1

Column: MSB-9-1-713.pdf-9-A
Genes (19): YAP1, LIN7A, FRMD6, STRN, MST1, STRN3, WWC1, STK3, TP53BP2, SAV1, SLMAP, MAP1S, TEAD3, FRMD5, FRMD3, PPP1R3A, MOB1B, PALS1, AMOT

Column: MSB-9-1-713.pdf-16-Unnamed_12
Genes (6): LIN7C, PALS1, PATJ, AMOT, MPDZ, LATS1

Column: MSB-9-1-713-s09.xls-Sheet1-Unnamed_2
Caption: Supplementary Table 3  Click here for additional data file
Genes (155): EP300, SRC, RALA, STK3, CCND3, GDF1, AIFM1, CDC20, FRMD5, AGL, RRM1, ERBB2, YAP1, APC, TP73, NT5C3A, STX4, BPY2, ARF6, NRDC, RAP2A, KIF5C, WWP2, HSPA5, EWSR1, RAF1, DDAH2, CUL1, SKP1, TOX4, STRN, GBP2, PPP1CA, ABL1, MDM2, STRN3, ARRB1, TP53BP2, HMGB1, SIN3B, ADH6, SMAD7, POLR2A, IFT54, TEAD3, NEFL, XPA, SOCS3, LATS1, SKP2, CUL3, PALS1, IGFBP5, CD44, PHYH, ELAVL1, NR3C1, CASP3, RB1, FRMD6, CPT1C, NCOR1, LIN7A, MOB1B, LMNA, DDB1, SUMO2, MBP, MOAP1, STK25, HDAC4, GSTZ1, SUMO3, E2F1, SMYD2, JAK2, MPDZ, XPO1, STK38, FYN, HIPK1, EEF1A1, CTBP2, MOB1A, SLMAP, SAV1, AURKB, PML, BCL2, CDK1, WWC1, MLH1, TP53, ESR1, PEX19, ZNF24, UBC, CCND1, C1QA, STK4, E4F1, HUWE1, IL2RG, MAPK8IP2, MYH7, CCT6A, RAP1B, VDR, SGCE, ARRB2, MAP1B, MAST2, FOXK1, PTN, PSMD4, NEDD4, PLK1, AURKA, CADM1, RIF1, TEAD1, SIAH2, TLX1, RRAS2, CUL4A, FOXO1, RAP1A, KIF5A, BAG3, PAX3, LRIF1, PPP1R3A, FLNC, KIFC2, FOXK2, SPTBN1, RRAS, PPP1R13B, AMOT, MAP1S, HGS, GSK3B, CRK, CDC73, CDK2, PPP2R1A, SULT2A1, PIN1, PCNA, BIRC5, AKT1, MYH10, H2AX, CCNB1, CDK4

Column: MSB-9-1-713-s09.xls-Sheet1-Unnamed_3
Caption: Supplementary Table 3  Click here for additional data file
Genes (174): TARBP2, HDAC1, RUNX2, ELAVL1, ZHX1, MOB1A, IKBKG, TRA2A, VSTM4, PPP1R3A, DLG4, WWP1, RUNX3, SMAD5, RYR2, POLR1F, APBA1, EP300, KDM4D, YLPM1, FEZ1, SPTBN1, SCN9A, TAOK1, PATJ, PARD6B, WBP2, ESR1, MAGI1, SMG6, SMAD1, LATS2, UBC, FRMD6, CCT6A, GNAI1, ERG28, TERF2, STRN3, ACD, TEX36, COPS5, MAP1S, TRAF3IP3, GLB1L, GCDH, ASH2L, STRN4, PHB2, AMOT, LSM7, MYO16, POLR1D, DCAF1, MPP4, ATG4B, WDR82, TRIM28, BECN1, MOB4, RIPK3, TNKS2, PPP1R2, ACTB, ABCA1, CASP3, MAX, PALS1, KCNE3, CUL1, CPNE1, PSME1, KRCC1, CASP2, SAV1, RUNX1, STK24, WWC1, DDB1, PAK1, AP4S1, SLMAP, FBN3, CUL4A, HDAC8, KLF5, STK4, HCFC1, GTPBP4, EIF2A, FBXW11, TNS3, FBXL2, RHOA, RIF1, PHAX, LNX1, CEP63, HNRNPU, SIAH1, FREM1, WWTR1, SMAD3, ITCH, TEAD2, NIN, VGLL1, PIDD1, SMARCB1, PYGO2, DAXX, RBM48, SCLT1, TP53BP2, TSC1, PCLAF, TEAD4, WBP1, NRBP1, PPP1R13B, KIF5A, BRCA1, EXOC1, DISC1, MPP7, DLG3, TPRN, LMTK2, SIKE1, ERP44, SRY, SKP1, STRN, UIMC1, YAP1, NEK2, HDAC6, AGAP2, MED28, DYRK4, HDAC2, RIT1, FRMD5, PTPA, CAV1, LONP2, SUMO1, NONO, CUL5, SOS1, STK3, BTRC, NFE2, PPP2R1A, AMD1, LIN7C, CNST, FADD, PHF13, TNIK, FEZ2, WBP11, LEO1, SGSM3, DACT1, MOB1B, TEAD3, CDC5L, DLG2, TLE1, MOAP1, ERBB4, DRP2, ATM

Column: MSB-9-1-713-s08.xls-Sheet1-Unnamed_0
Caption: Supplementary Table 2  Click here for additional data file
Genes (20): FRMD3, AMOT, WWC1, TP53BP2, MAP1S, STRN, PPP1R3A, FRMD6, TEAD3, FRMD5, PALS1, LIN7A, MST1, STRN3, SAV1, YAP1, STK3, SLMAP, PPP1R13B, MOB1B
